Paper: PMC9633317
Gene lists read by software from the paper's tables and supplementary files (Rummagene). Names were converted to human gene symbols, whatever the organism studied; row order is not kept.

Column: CAS-113-3801-s001.docx-6-Symbol
Caption: a tissue microarray (TMA). The clinicopathological characteristics of this cohort is presented in Table **S1**  Table S1  Click here for additional data file
Genes (88): ACTN1, ACTN4, ADAM8, AGRN, AHNAK2, AKAP8L, ANKRD11, ARFRP1, BAG6, BBS5, BCAR1, BOP1, BRD4, BSG, CAPN15, CEP170B, COL18A1, COL5A1, COPE, CSDE1, CSTB, DAZAP1, DMWD, DVL1, EEF1D, FOXP4, GAS6, GIGYF1, GNB2, GPSM3, H1-10, HNRNPF, ILF3, KMT2B, LAMA5, LENG8, LOXL4, LRP10, LTBP3, MAFK, MBOAT7, MELTF, MYH9, NCOR2, NRBP2, NUCKS1, PABPC1, PABPC4, PDIA4, PHRF1, PIEZO1, PIGQ, PIP5K1C, PITPNM1, PKN1, PLEC, PLXNA1, PNKP, PPP1R12C, PPP6R1, PRR12, PTK6, PTOV1, PTTG1IP, RABL6, RGMB, RPS12, RRBP1, SBNO2, SCRIB, SLC34A3, SLC75A1, SREBF1, TEKTIP1, TFDP1, TMEM259, TNRC18, TRIO, TSPAN4, TTYH3, UCKL1, ULK1, UNC13D, USF2, WDR6, WWC1, ZBTB7A, ZMIZ1
